Paper: PMC5615193
Gene lists read by software from the paper's tables and supplementary files (Rummagene). Names were converted to human gene symbols, whatever the organism studied; row order is not kept.

Column: mbo005173494st1.docx-0-CCL2
Genes (21): CCL3, CCL4, CCL5, CXCL1, CXCL10, CXCL2, CXCL5, CXCL9, IL10, IL13, IL15, IL17A, IL2, IL3, IL4, IL5, IL6, IL7, IL9, LIF, VEGFA

Column: mbo005173494st2.docx-0-Cytokine
Genes (6): IL10, IL17A, IL2, IL4, IL5, IL6
